Source: Rummagene, which extracts columns of genes from supplementary tables. Genes are given as human symbols even where the study used another organism, and not in the table's order.

Genes (10): FAT4, APOE, LUC7L2, LUC7L, CHRNA7, SELENOS, TYW5, BAX, TSPO, ZNF26
Column: FSB2-39-e70739-s011.pdf-1-Unnamed_0

Genes (70): HSD17B2, STRBP, CTSH, TYW5, ALX3, GJD3, MYRF, TMEM161B, PSG1, MED12L, MSH5, LUC7L, FBXL2, GADD45G, TAS2R13, DTX3, CRLS1, SPDYE10, TSEN2, SLC4A4, NHLRC3, SCUBE1, FAT4, ST3GAL3, ANKRD36C, SAMD11, FRAS1, SPIN2A, ZNF26, ZNF8, STC2, PCLO, YJEFN3, OGG1, MARCHF1, SPSB1, GDF6, GPR173, OMG, MND1, GARNL3, ZNF660, POTEF, TANC2, APOE, SZT2, ARSI, KCNMB3, CSF1, TSPO, SELENOS, FYRD1, KCNG1, PRDM6, SIK1, ZMYM6, FREM2, FLRT1, UBAP1L, DMTF1, SIRT3, GPR137C, TMPRSS9, ZNF793, RUNX1T1, ZNF780B, CHRNA7, OBSCN, STAG3, H2AC18
Column: FSB2-39-e70739-s007.xlsx-Sheet1-Name

Paper: PMC12181814
